Paper: PMC11176367
Gene lists read by software from the paper's tables and supplementary files (Rummagene). Names were converted to human gene symbols, whatever the organism studied; row order is not kept.

Column: 41598_2024_Article_64599.nxml-Table_1-Gene
Genes (15): ATP6V1D, ATP6V1E1, BRCA1, CCK, CD38, GAPDH, GOT1, HPRT1, LDHA, MITF, NFKBIA, PAM, SCG5, SPHK1, SYT1

Column: 41598_2024_64599_MOESM3_ESM.xlsx-Sheet1-Supplementary_Table_3_The_detailed_information_of_DEGs_between_AD_samples_and_control_samples_from_GSE1297_dataset
Genes (716): ABCA1, ABLIM3, ACADS, ACO2, ACP5, ACTR10, ACTR8, ADAM20, ADAM8, ADAMTS8, ADCY7, ADCYAP1R1, ADGRA3, ADGRB3, ADGRG2, ADGRV1, AGTR1, AHNAK, AIM2, AK5, AKR1C4, AKT2, ALX4, ANK1, ANKRD1, ANKRD2, ANKRD34C, ANKRD36, AP4E1, APLNR, APOBEC3G, APOL6, APOO, ARHGEF16, ARHGEF9, ARPIN, ARSA, ARSJ, ART3, ASTN1, ATP2B1, ATP5F1B, ATP5F1C, ATP5MC3, ATP5MJ, ATP5PB, ATP5PD, ATP6V1B2, ATP6V1D, ATP6V1E1, ATP6V1G2, ATP6V1H, ATP8B1, ATRNL1, AVPR2, B4GALNT1, B4GALT6, BAIAP2L2, BCL11B, BEX1, BEX3, BEX4, BGN, BPY2, BRCA1, BRPF1, BSN, BTN3A1, C1orf116, C1orf56, C22orf31, CA5B, CABP1, CACNA1E, CACNA2D3, CACNB2, CACNG3, CADPS2, CAMK1G, CAMK2A, CAMTA1, CAP2, CASP5, CASP6, CAVIN1, CCAR2, CCDC69, CCK, CCL17, CCL22, CCL23, CCNB2, CCT8L2, CD36, CD38, CD3D, CD7, CD72, CD79B, CDC20, CDC42EP1, CDC42EP4, CDC50A, CDH10, CDH13, CDK19, CDK5, CDKN2D, CDO1, CDX4, CENPA, CENPE, CEP192, CEP41, CGA, CHAF1B, CHD2, CHGA, CHI3L2, CHN1, CHST3, CITED1, CKM, CLC, CLDN10, CLDN18, CLDN5, CLEC7A, CLN8, CLXN, CNGB3, CNIH3, CNR1, CNTLN, COG4, COL11A1, COL4A1, COL4A5, COL5A2, COMP, COPZ2, CPB1, CPB2, CPLANE2, CPLX3, CPM, CRLF2, CRTAM, CRYZ, CSF2, CTDSP1, CTPS2, CTSA, CXCR1, CXCR2, CXCR6, CYP27B1, CYP2D6, CYP3A5, CYP3A7-CYP3A51P, CYP4F12, DAAM2, DAPK2, DDAH2, DDC, DDR2, DENND2A, DENND4C, DHRS7B, DHX57, DMRT1, DNMT3B, DNTT, DOCK10, DOCK2, DOCK3, DOK2, DPEP1, DPF3, DRC8, DSC3, DSG2, DSPP, DUSP6, DYM, E2F2, E2F5, ECE1, ECM2, ECPAS, EFNA4, EFS, EHD2, ELAVL2, ELAVL4, EMC10, ENC1, ENDOU, ENPP1, ENTPD2, ENTPD3, ENTREP1, EPB41, EPHA2, EPYC, ERBIN, ERF, ERMAP, EVC, EVX1, F10, F2R, F2RL1, F2RL3, F9, FAABTP, FAR2, FAT4, FBXW12, FCGR1A, FGD2, FGF13, FGF20, FGFR3, FGGY, FGL1, FKBP1B, FNDC8, FOLH1, FOLR3, FOXO4, FUT7, FXYD2, FXYD6, GABRG2, GABRQ, GAD1, GALR2, GAPDHS, GATA4, GC, GCK, GDAP1, GET1, GFAP, GHITM, GID4, GJA3, GJC1, GLI1, GLRA1, GLRB, GLRX, GLS, GMPR, GOT1, GPR22, GPRASP1, GPRC5C, GRAP, GRIA1, GRIK3, GRPEL1, GSPT2, GSTM5, GTF2H3, GUCY1B1, GYPC, GZMH, H3C11, HAO2, HBE1, HDAC1, HHLA2, HIF3A, HIPK2, HLA-DOB, HLA-DPB1, HLA-DRB4, HOXB1, HOXB2, HOXB9, HOXC10, HPRT1, HPSE2, HPX, HS6ST1, HSD17B7, HSP90AB1, HSPA12A, HSPH1, HTN3, IAPP, ICOS, ID4, IFNA8, IL10RA, IL1R1, IL1RAP, IL24, IMP3, INA, INCENP, INHBA, INPP5F, INSL6, IRAK3, IRAK4, ITFG1, ITGB4, ITGBL1, ITPKB, JPH3, KANK3, KCNAB1, KCND2, KCNH1, KCNJ6, KCNN3, KCNQ2, KIAA0319, KIAA1614, KIFAP3, KIFC3, KIR2DS1, KIR3DL1, KIT, KLHL25, KLHL27, KLK2, KLRB1, KPNA2, KRT12, LCN2, LDB2, LDHA, LDOC1, LGI2, LGSN, LIG1, LILRA4, LIN7A, LMAN1, LMNB1, LMO4, LOXL1, LPA, LRCH3, LRCH4, LRIT1, LRRC1, LTB4R, LTF, LTK, LYPD3, MAN1A1, MAP2K1, MAP3K10, MAP4K4, MAPK4, MAPKAPK5, MARCO, MBTD1, MCM10, MCTP1, MDFIC, MDH1, MECOM, MICALL2, MITF, MOAP1, MOB3B, MON1B, MPV17, MRPL15, MRPS15, MRPS16, MT1F, MTCL2, MTNAP1, MTUS2, MTX2, MUC1, MYH11, MYH7B, MYO3A, MYOM1, MYOT, MYT1L, MZT2B, NAGLU, NAIP, NAP1L2, NCAPG2, NCKAP1L, NDRG4, NDST1, NDUFAB1, NDUFB4, NDUFS4, NECAP1, NECTIN1, NEDD8, NEFL, NEFM, NELL1, NELL2, NETO2, NEUROD1, NEUROD6, NFKBIA, NHERF4, NIPAL2, NKX6-1, NMNAT2, NOS1AP, NOS3, NOTCH1, NPHS1, NPY, NR5A2, NRIP2, NRXN1, NSUN6, NUP93, NXT2, OCA2, OMD, ONECUT1, OPCML, OPHN1, OTULINL, OVOL2, OXCT1, OXR1, P2RX5, P2RY10, P2RY14, PADI4, PAGR1, PAM, PARD6B, PAX3, PAX5, PAX6, PBXIP1, PCDHA2, PCDHB3, PCDHGA8, PDC, PDE12, PDE6C, PDE9A, PDGFRB, PEAK1, PFN2, PGK1, PHEX, PI4KA, PID1, PIGR, PIK3CG, PITX3, PLCB1, PLCL2, PLD2, PLEKHO2, PLK2, PLXNB2, PLXNB3, PNMA1, PNOC, POLL, POLR1B, POMT2, POU4F2, POU5F1B, PPFIA4, PPP1R13L, PPP2CA, PPP3CA, PPP3R1, PRAMEF10, PRC1, PRDM12, PRKAR2B, PRKCB, PRLH, PRX, PSD4, PTAFR, PTCRA, PTH1R, PTK7, PTPN4, PTPRB, PURG, PXDN, PYCR1, PZP, QPCT, RAB13, RAB23, RAB27B, RAD21L1, RAD51B, RAD51C, RAD54L2, RALYL, RAMP2, RANBP17, RAPGEF1, RAPGEFL1, RAPSN, RARRES2, RASAL2, RASL12, RASSF8, RAX, RB1CC1, RBFOX1, RBL1, RBP3, RCAN3, REM1, RFK, RFX2, RFX4, RFXAP, RGS4, RGS7, RIMBP2, RIMS2, RNF122, RNF125, RNLS, ROBO3, RPA3, RPA4, RPE, RPS4Y1, RPS6KA1, RRAGA, RSRC1, RUNX3, S1PR4, SAGE1, SAMD9, SATB2, SCD5, SCG2, SCG3, SCG5, SCGB2A1, SCIN, SCN1A, SCN3A, SCN3B, SDC4, SEC14L2, SELE, SEMA6A, SERPINI1, SF3A2, SFTPC, SH2D3C, SI, SIM2, SIT1, SLBP, SLC12A5, SLC14A1, SLC16A5, SLC16A8, SLC1A1, SLC25A10, SLC25A12, SLC25A16, SLC25A5, SLC28A1, SLC34A1, SLC35E1, SLC35F2, SLC44A1, SLC47A1, SLC7A7, SLFN12, SLITRK2, SMAP1, SMG6, SMN1, SMO, SNCA, SNED1, SNX10, SOD1, SORCS3, SOX13, SP140L, SPATA31C2, SPHK1, SRD5A1, SREBF1, SST, SSX1, ST3GAL1, ST6GALNAC2, ST6GALNAC5, STMN2, STON1, STX1A, STXBP1, SUB1, SV2A, SV2B, SYBU, SYCE1L, SYNGR3, SYNJ1, SYT1, TAC1, TAGLN, TARBP1, TAS2R13, TASL, TBC1D9, TBL1X, TCHH, TEAD3, TENM1, TEX11, TEX14, TFCP2L1, TFDP3, TFF3, TGFB1I1, TGFBR3, TIGD6, TLR1, TMEM127, TMEM144, TMEM151B, TMEM212, TMEM63A, TNC, TNFRSF11B, TOB2, TOP3B, TOX3, TP53, TRAF2, TREH, TREM2, TRIM36, TRIP11, TRNAU1AP, TRPS1, TSPAN13, TSPAN2, TSPAN8, TSSC4, TST, TTC31, TTC38, TTK, TTLL4, TTN, TTR, TUBB2A, TUBB3, TUBB4B, TXNDC9, TXNIP, UCHL1, UGGT2, UGP2, UMOD, UNC119B, UNC93B1, UPK3A, USH1C, USP19, USP9Y, VDAC1, VSNL1, WASF1, WDR47, WDR7, WEE1, WFDC1, WIF1, WNT8B, WWTR1, XYLT2, YPEL1, YWHAH, ZBTB7C, ZCCHC24, ZFHX3, ZFP2, ZFYVE21, ZHX3, ZMYM1, ZNF136, ZNF155, ZNF160, ZNF197, ZNF280A, ZNF3, ZNF471, ZNF611, ZNF710, ZNF787, ZNF804A, ZNRF4, ZSWIM1

Column: 41598_2024_64599_MOESM4_ESM.xlsx-Sheet1-Supplementary_Table_4_The_list_of_DE-CMRGs_associated_with_AD
Genes (106): ABCA1, ACP5, ADAM8, AGTR1, AKR1C4, ATP6V1D, ATP6V1E1, ATP8B1, BRCA1, CCK, CD36, CD38, CGA, CLDN5, CLEC7A, COG4, CSF2, CTSA, CXCR1, CXCR2, CYP27B1, CYP2D6, CYP3A5, DDC, DHRS7B, DNTT, DSPP, ECE1, EHD2, ERF, F10, F2R, F2RL1, F9, FCGR1A, FGF13, FOLH1, FOXO4, GAD1, GC, GFAP, GLI1, GLRA1, GLRB, GLRX, GLS, GOT1, HPRT1, HPX, HSP90AB1, HTN3, IAPP, IL1R1, ITGB4, ITGBL1, KIR3DL1, KRT12, LDHA, LMNB1, LOXL1, LPA, LTF, MAP2K1, MDH1, MITF, MT1F, MUC1, NAGLU, NAIP, NEFL, NFKBIA, NOS3, NPHS1, NPY, NR5A2, OCA2, OVOL2, PAM, PGK1, PIK3CG, PNOC, PPP3CA, PRKCB, PTAFR, PYCR1, RNLS, RPS6KA1, SATB2, SCG5, SCN3A, SELE, SF3A2, SI, SLC28A1, SNCA, SOD1, SPHK1, SREBF1, SST, STXBP1, SYT1, TAC1, TNFRSF11B, TP53, TREH, TTR

Column: 41598_2024_64599_MOESM4_ESM.xlsx-Sheet1-Unnamed_1
Genes (27): ACP5, ATP6V1D, ATP6V1E1, CCK, ECE1, ERF, FGF13, GAD1, GLRB, GLS, GOT1, HPRT1, IL1R1, ITGB4, ITGBL1, LDHA, MAP2K1, MDH1, NEFL, PAM, PGK1, SATB2, SCG5, SCN3A, SNCA, STXBP1, SYT1

Column: 41598_2024_64599_MOESM4_ESM.xlsx-Sheet1-Unnamed_2
Genes (30): ABCA1, AGTR1, ATP8B1, BRCA1, CD38, CLEC7A, COG4, CXCR1, DDC, EHD2, F10, F2R, F2RL1, GFAP, GLRA1, MITF, MUC1, NAGLU, NAIP, NFKBIA, NR5A2, PYCR1, RPS6KA1, SF3A2, SLC28A1, SOD1, SPHK1, SREBF1, TNFRSF11B, TP53

Column: 41598_2024_64599_MOESM8_ESM.xlsx-Sheet1-Supplementary_Table_8_The_result_of_drug_prediction_from_the_DGIdb_database
Genes (10): BRCA1, CCK, CD38, HPRT1, LDHA, MITF, NFKBIA, SCG5, SPHK1, SYT1
